Paper: PMC6321709
Gene lists read by software from the paper's tables and supplementary files (Rummagene). Names were converted to human gene symbols, whatever the organism studied; row order is not kept.

Column: 12885_2018_5195_MOESM2_ESM.docx-0-Table_S2_List_of_genes_and_target_regions_covered_by_the_TruSight_Tumor_15_gene_panel
Caption: Amplicon-based targeted sequencing libraries were generated from 5 to **2**  Table S2. List of genes and target regions covered by the TruSight Tumor 15 gene panel. (DOCX 19 kb)
Genes (14): BRAF, EGFR, ERBB2, FOXL2, GNA11, GNAQ, KIT, KRAS, MET, NRAS, PDGFRA, PIK3CA, RET, TP53
